Paper: PMC10713402
Source: Rummagene, which extracts columns of genes from supplementary tables. Genes are given as human symbols even where the study used another organism, and not in the table's order.

Column: aging-15-205220-s004.docx-0-Gene
Caption: we performed calculations and visualized the data in a circular format (Figure 3A and **Appendix 3**)
Genes (38): TPH2 CYP1A2 ECHS1 EHHADH AADAT KYNU AOC1 ALDH2 OGDH INMT MAOA ACAT2 OGDHL CYP1A1 ALDH1B1 HADH ASMT AOX1 TPH1 IL4I1 ACMSD MAOB KMO DDC ACAT1 CAT ALDH7A1 GCDH CYP1B1 AANAT HADHA ALDH9A1 IDO1 ALDH3A2 AFMID IDO2 TDO2 HAAO

Column: aging-15-205220-s009.docx-0-Gene; aging-15-205220-s008.docx-0-variable
Caption: were negatively correlated with age, while NFASC and TEAD1 were positively correlated with age (**Appendix 8**)
Genes (5): PCCB NFASC EZR FARSB TEAD1

Column: aging-15-205220-s007.docx-0-SCP2
Caption: and tryptophan metabolism-related genes resulted in overlapping genes, as shown in Figure 7A and (**Appendix 6**)
Genes (162): FIGN UCK1 DUS4L NTRK3 TRRAP MESP1 PHTF2 LCORL SS18 GIT2 SSH2 MKNK2 OSBPL6 STK4 POLE3 SLC19A3 ANKRD44 PIK3R2 HS3ST3B1 NFE2 KCTD3 DOK5 ZMIZ2 AFF3 DNAH1 PTPMT1 UBQLNL CCDC82 ACO1 EIF1AX PDCD7 MRFAP1L1 ATOX1 WFS1 SH3PXD2A PIGQ ARHGEF10 TTC23 AAK1 GLT1D1 DACT3 LPIN2 GPATCH1 ELF1 SON EPC1 ZNF425 GIN1 MDM4 RNF31 CSMD3 NANOS1 F8 CCT6A DNMBP HUWE1 TOP3B NDUFS2 PLEKHB2 MAST4 CHTF8 SFXN5 MGLL PPP1R3C C11orf58 SPIRE1 MINK1 FAM117A CA4 LMO3 BMP6 SLC25A25 FRZB WDR59 SEMA6D ECHDC2 CCNI WIPI2 SLC37A4 APBB1IP CFB RIMS4 ATG16L1 NDUFS4 LPGAT1 SLC26A11 SNTB1 NPAS1 TACC1 EVL OXER1 SNRNP48 FRS2 ZNF253 CDC37L1 PPP1R11 IMPACT GNAQ TSNAX SUSD2 RARS1 BRMS1L ARHGDIA NFIC OR3A3 RFX3 AMOTL2 ZFAND5 UBAP2 INPP4A HPS6 LTA MX1 REV3L WDR3 BAG4 SEC11C IL6R PHF1 TNNT3 SFT2D2 KIF7 LAPTM4A FOXN3 CDON RBM19 AAGAB TSPYL2 NDUFB1 CACNA1H APEH RASA1 SFT2D1 LSM3 DBNDD1 GLIPR2 RCC1 GALNT1 PTPN1 KLK3 OGA NDUFS3 RXRB IFIH1 SH2D1A CSNK1G2 PRKCH KY ZNF793 CBX1 MCTP1 TMEM120B RHOA RFWD3 LTAP1 SEC23A KCMF1 EFHD2 QSER1 VPS4A PATZ1 NKIRAS2

Column: aging-15-205220-s007.docx-0-PCCB
Caption: and tryptophan metabolism-related genes resulted in overlapping genes, as shown in Figure 7A and (**Appendix 6**)
Genes (163): CHL1 IGFBP5 PRLH VASN CUTA SLC35D1 IRF9 H2AZ2 FBXL17 TSLIG3B GNG7 SLCO2B1 B3GNT9 FES EHD1 DCTN2 TRPM3 LATS1 OSBP ANKRD13D HIBADH KLF10 COPS7A AKAP19 GTPBP10 NCSTN UXS1 PCYT1A FUNDC2 DUSP23 DNALI1 KBTBD11 TAF11 NFAT5 TECPR2 HCN1 LHFPL3 UBE2B ZNF480 HK1 CLEC14A FBF1 MARF1 RTN4 SACS CCDC102A RBM33 IFT20 ZNF678 CCND2 B9D2 EYA3 PCDH7 PCBP1 EIF2AK4 SLC44A5 GUCY1A2 MAOA SCN5A KCNK12 LBR VPS13C LRRC40 TMEM161A SART1 SGPP1 RGMA BTBD1 GAS7 GTF3C6 TUSC1 NPY1R NEU3 LARP1 PYROXD1 NIPAL2 CFL2 AMPD3 CBX3 TTC38 ZNF76 IQCN ZNF557 ZNF219 MAP6D1 ST6GALNAC6 RABGGTB INTS3 HLA-DMA DMXL1 DNAJA4 TNFRSF10C ZHX1 TBC1D24 GAK CNKSR3 IMMP1L PPM1M NKPD1 TIAM1 MYEF2 DHDH UBE2E3 FAIM2 PARP1 PNPLA3 DNAJC16 ZSCAN29 SH3GL3 SDHAF2 CNR2 RGS18 ARMCX6 CSTPP1 LMLN MADCAM1 PBX1 NEK7 SCYL1 HNRNPUL1 ZNF703 NDUFS7 FAM171B COPS2 PDXK KLF9 FOXO3 AGL ACSS1 RPN1 HCFC1R1 LRRTM2 SNX9 DCAF7 FEM1C SAMD14 SUPT7L IPO7 UBA3 SLC12A9 TEKT1 JMJD8 ZFYVE9 ZNF613 PJA1 TBC1D5 ZBTB16 SOD2 VAPA SETD7 SLC22A25 TMEM219 ASAP3 PRDM11 RAVER2 IFT80 PLA2G12A SHLD2 FOXG1 DRD3 SLC27A3 SERPINB9 GALC

Column: aging-15-205220-s007.docx-0-HSP90AA1
Caption: and tryptophan metabolism-related genes resulted in overlapping genes, as shown in Figure 7A and (**Appendix 6**)
Genes (161): NLRC5 AP3S1 SPC24 PAXX SMUG1 PSMB10 RCOR1 ZBTB26 PRR18 PRCP MMP16 SMC5 LIMD1 PDE6C SQSTM1 AP3B1 PAIP1 DOCK10 SSTR2 P4HA1 GLUD1 MVD PTGR2 BRD4 RASD2 KLHL22 NENF RASGRP3 GDAP1 FAM181B EXOC8 AKT3 PLCB3 ZNF506 MEF2A YIPF3 KSR2 TTYH3 ALG2 ADAM33 B4GALNT4 SDAD1 SPHK2 MAFK POLI CAMTA2 SIRT3 MRPL38 MINDY3 TCEAL4 FNDC3B CCND3 GALNT17 NEUROG2 RGL4 DAB2 MAGED1 ROBO1 C1orf162 SERINC5 PLAG1 LDLR SPINT3 BCKDK EEF1D DNAJB11 TRIM37 METAP2 PATE2 RILP ASB1 NLGN3 RNF6 UBB TAF6 RPL14 GRAMD1B NCBP1 PFDN2 PFN2 ZC3H7B UBXN7 ATP6AP1 ZNRF1 CD81 ATP1B1 SFTPB KIF27 PLIN5 EPHA7 RAP1B SLC9A1 KLHL35 MAP3K6 CD274 RAB39B CECR2 CDC42SE1 DCBLD2 TMED3 CYP1A2 FAM120B ENTPD4 ATXN7 ZNF180 LRP5 PTN NUDT14 RETREG2 MACF1 ORAI2 G0S2 PIKFYVE QKI GRM8 IMP3 CROCC SATB1 RANBP9 CIB1 USP4 ANP32A ZNF420 DOCK1 DUT ASCL2 GAL3ST3 RHO ADCY3 MTUS2 LRRC52 PPM1L SPG21 ZNF267 LCAT PLEKHH3 ZNF394 TMEM65 NCOA2 SPCS3 PLD6 ZNF649 ZNF528 C4orf33 ZNF354B PCDHB7 NPEPPS FOXP1 MSN ZBTB48 TIMM17A CNTN4 MYO18B GATC FAM3A PDGFRB RNGTT TRIM9 SPRED1 CLSTN1 PCID2

Column: aging-15-205220-s007.docx-0-BRAP
Caption: and tryptophan metabolism-related genes resulted in overlapping genes, as shown in Figure 7A and (**Appendix 6**)
Genes (163): RBPJ CRTAC1 ING5 COBLL1 POLR2A RHOC EXOC3L2 RPL18 DNAJC1 MTHFD1L ZNF491 NFASC ARPC1A TMEM145 TMTC3 LY96 FSCN1 POLE4 RICTOR OGFRL1 ACVR1B SAE1 PHC3 SLC25A3 CAMK2D POMGNT1 AIRE FGF14 LHPP NOL6 POU2F2 SLC6A13 FGFR1 PRKAA2 ZNF623 DOCK2 SLC9A6 ANK3 NPTN GNAS KIF5A RNASET2 TCTN2 RPL37A BMPR1B MED6 CRYM ZDHHC1 SMCR8 HGS SCO1 GRIN2C TOP1 TRPM4 USP31 SYN3 DAGLB NEK5 GAS2L1 FGD4 CENPB SLC16A1 ZNF430 SOX1 NT5C TNKS PLEKHA4 ISG20 LONRF2 MED13 SNX18 LIME1 HP1BP3 CEP97 ATP5PD ZC3H3 TUBB2A SLC25A39 STK40 GPATCH8 PAFAH1B2 SLC25A33 CAMK4 GTF2F2 ITM2B MFAP4 LRATD1 MRPL37 RPL11 STOML2 KARS1 RGP1 RHBDL3 PRKAR2A BAIAP2L2 LLPH ITPKA BLOC1S2 NALCN FEM1B DDX59 CNKSR2 XPOT FARSB ZNF665 EML3 ATF7IP GPX8 ABCC1 LMNB2 RHBDF1 FITM2 PEX3 SIPA1 DMAP1 MACROD2 STARD4 CSDE1 DPP6 IARS1 FCAR CHRNB1 ENO1 ATCAY APBB2 FANCL SYTL4 SLC44A2 KCNAB2 ATP13A3 SNRNP40 CHST7 FXYD5 FLOT2 TRAPPC10 CDC27 COPA PPP1R15A USP20 SNAPC3 GPN3 CYFIP1 LYPD3 ACBD5 LRP3 SLITRK2 RAB7A DDX42 PITPNB RHBDL2 FN1 MAPK1IP1L PRPF40A HASPIN ANP32E SLC33A2 GPT2 ARL6 ZNF587 L1CAM PEX12 ZNF787 VOPP1

Column: aging-15-205220-s007.docx-0-UBAC1
Caption: and tryptophan metabolism-related genes resulted in overlapping genes, as shown in Figure 7A and (**Appendix 6**)
Genes (161): LNPEP DUSP3 RNF139 KPNA2 RFTN2 OLA1 APP FAM131B DALRD3 MXI1 CACNG8 FBXO9 SYT2 PDCD4 KIF3A SPG7 ASCC2 AIF1L ZNF786 PANX2 CCNL2 TTYH2 SYT11 GIMAP4 NR3C1 GPR37L1 IFFO1 FZD9 CRIP2 CADM4 ALOX5AP CAMKK1 MAPRE3 ZNF862 SCD VPS13D ZCCHC2 RFK SEZ6L ZNF48 KIRREL3 ZNF296 HIPK3 PSMC3 ANK2 AGAP1 MEIS2 VDAC1 GPR27 B3GAT2 DCAKD USP5 CPSF1 GPRASP1 PTPN5 MTMR1 KLHDC10 XTBD1 PRIMA1 PFN1 ABAT ITPR3 NFIX HCFC1 HDLBP MYH9 YWHAG PPID PKIG GALNT7 EFNA5 SCN1B RHOB GJC1 SH2B2 CAPZA1 CTBP2 CWF19L1 ALDOA GTF3C4 ZNF653 ALKBH5 DPYSL3 SYAP1 CLCN7 DRD4 SCN3A PDZD11 SGTB BCO2 GABARAP GRIA3 PHGDH OAF BEX1 HSPB1 TXLNA CUX1 TCF7 ASAH1 ASGR1 ZDHHC8 SLC25A42 ZNF121 DOP1B SLC15A3 RRAGB EVI5L KLC2 KCNJ3 SH3GLB2 PLXNB1 KCNA2 CACNA1B ALPL NCAM1 KDM5A ARF4 ZNF710 DOCK7 EMILIN3 PLEKHM2 ARHGDIB ADD2 DUSP7 GRID1 ZMYND11 NUMB CHLSN SLC75A1 BSN RUSF1 TRABD POLR3E ATP8A1 SEC61A1 KIF1A SLC17A5 TAFA5 PHF6 CDC42 ALDH1A1 SDHB KCNH6 CLIP3 PPIG SUMO1 TNFSF14 THAP5 PPP2R1A ATRX STIP1 CLDND2 DDX51 ZNF577 GLIS1 SLC7A11 SLC24A2 FKBP9 AHRR SYNGR3

Column: aging-15-205220-s007.docx-0-RGS11
Caption: and tryptophan metabolism-related genes resulted in overlapping genes, as shown in Figure 7A and (**Appendix 6**)
Genes (161): NLRP8 PABPC3 MAP2 ANKRD36B GOLGA7 CYP4F11 HMGN3 DDA1 TPPP SAMD12 DLGAP1 TRMT11 GJC2 PRKAR2B PRR11 RASGEF1A P2RX5 ITSN2 LMOD3 RASGRF2 MAN2A1 TMEM156 KCNQ5 SF3B1 LILRB3 ATP5MK DTWD2 HAVCR2 ATR RTN1 UBR1 TNR PPIB QRFPR SYT16 FGF13 IPO11 NOP53 AMPD2 GPR158 FOXO4 MORF4L1 F2R CTXN1 BTBD2 CCBE1 COX16 SCNN1D DMC1 FMR1 CST3 GLUL ZNF549 PURB WASF1 DNAJC6 INPP5F JAKMIP1 HES4 TIMM23 GLIS2 PIK3R1 POU3F3 AGPAT3 MAP4K2 GDA BZW1 PCDH8 CACNA2D1 NPM1 STXBP1 SLC12A7 AMOT WBP2 GPR137 SCN2A PLA2G2D HS6ST3 MAGT1 SAMHD1 PI4KA CHRNA5 CALM1 SH3BP5 MYL12A MCM8 NEK9 EPN1 MAP1B KCNJ9 PGF PSD3 PRDM8 MTCP1 ADCYAP1R1 CFAP418 GABRB2 TDRD1 ZNF445 BLZF1 FBXW12 EIF4A2 HLA-DRA PNCK CHRDL1 TMED8 ABI2 CDIPT PNPLA7 MAPK4 VDAC2 SHCBP1 ZNF428 DGCR6L NOTCH2 SYNM PPIA CCDC125 PRKCZ CHN1 EGLN2 DVL1 PPP3CA LILRB1 MFGE8 DUSP19 ZNF738 ATP8B1 ASH1L ESF1 RPLP0 PRKACB TEAD1 ANKH MEST SLC41A3 SLC5A8 KCNC1 FAM168A UBE2M TAF9B RPL8 CNN3 CDC37 THRB SMAD1 ELAVL2 ALPP AKR1C1 PHLDB1 CCDC106 ADRA1B PPP4R2 CACYBP PITPNM3 ERBB4 LAIR1 RNF11 NUBPL EZR DAZAP1

Column: aging-15-205220-s003.docx-0-ID
Caption: increased expression of AOX1, CYP1A2, DDC, HAAO, OGDHL, TDO2, and ACAT2 (Figure 2B and **Appendix 2**)
Genes (17): ACAT1 HAAO TDO2 INMT DDC AOX1 IDO2 AADAT EHHADH CYP1A2 TPH2 OGDHL ACAT2 MAOB OGDH CYP1A1 KYNU

Column: aging-15-205220-s002.docx-0-IDO1
Caption: the Molecular Signatures Database (MSigDB) was employed, resulting in the retrieval of 40 genes (**Appendix 1**)
Genes (9): IDO2 KYNU HAAO KMO OGDH OGDHL TDO2 ACMSD AFMID

Column: aging-15-205220-s002.docx-0-GCDH
Caption: the Molecular Signatures Database (MSigDB) was employed, resulting in the retrieval of 40 genes (**Appendix 1**)
Genes (9): ECHS1 AADAT EHHADH ACAT1 HADH KYAT3 HADHA ACAT2 KYAT1

Column: aging-15-205220-s002.docx-0-TPH2
Caption: the Molecular Signatures Database (MSigDB) was employed, resulting in the retrieval of 40 genes (**Appendix 1**)
Genes (9): MAOA ALDH2 ALDH1B1 TPH1 ALDH7A1 ALDH9A1 DDC MAOB ALDH3A2

Column: aging-15-205220-s002.docx-0-AOX1
Caption: the Molecular Signatures Database (MSigDB) was employed, resulting in the retrieval of 40 genes (**Appendix 1**)
Genes (9): CYP1B1 IL4I1 INMT CYP1A2 AANAT AOC1 ASMT CYP1A1 CAT

Column: aging-15-205220-s006.docx-0-SCP2
Caption: samples, indicating its significant association with the disease, as depicted in Figure 6D and (**Appendix 5**)
Genes (98): H4C7 RHOA MAST4 CSF3 IGSF22 CCT6A SEMA6D RFPL1 LEF1 SEC23A CD200 IFIH1 SLC25A2 MINK1 UAP1L1 NEFL MKNK2 KCNJ13 ZNF793 ANKRD44 SFT2D2 GRB14 RIPOR3 STYK1 TIMP4 CNTFR ZMIZ2 NOSTRIN NDUFB3 CDON MATN3 HOXC12 MDM4 ATOX1 CDC37L1 MST1R PPL NDUFAF2 ARHGDIA TNNT3 ERI3 GABRD KCNH4 HSPB6 KY CHTF8 TPSD1 SS18 DNMBP DACT3 PIK3R2 ETHE1 F8 SYT14 EDEM2 QSER1 NTRK3 PDCD7 APBB1IP CSNK1G2 EFHD2 PTPN1 AEBP1 ZAR1 ALDH1L1 PLA2G2A FAM114A1 ELANE IL6R ECHDC2 MCTP1 NPY CNIH2 RARS1 RASSF3 MAP9 BMP6 GLIPR2 CDK7 SH3PXD2A CCNI HYAL3 HS3ST3B1 UBAP2 SNX31 SPIRE1 MESP1 TAF1L RFX3 GLT1D1 NFIC UCK1 FBXO40 TSPYL2 GABRA5 RXRB CD74 ZBTB6

Column: aging-15-205220-s006.docx-0-SUSD2
Caption: samples, indicating its significant association with the disease, as depicted in Figure 6D and (**Appendix 5**)
Genes (98): DEFB123 ITFG2 OSBPL6 LPIN2 GNG7 MYH11 CBX3 ZNF76 TOP3B S100A10 IMPACT PTPMT1 GLCCI1 CDC20 VPS4A SLC22A25 ZNF425 LARP1 NFE2 TRIM56 SH3GL3 GOLT1A NANOS1 PCYT1A FOXO3 SDHAF2 MAOA S100A11 ACTG2 OGA DNAH1 HIBADH SLC44A5 NFAT5 CBX1 CDH5 UBE2E3 IFI44L KBTBD11 MARF1 POLE3 TBC1D5 LIAS DRD3 NDUFS7 FEM1C PSMB8 ST6GALNAC6 SLC26A11 MRFAP1L1 DOK5 SACS ADORA2B SART1 CX3CR1 ZBTB16 PHTF2 HCN1 HTR2C CNKSR3 TRIM17 ZNF365 FUNDC2 NIPAL2 SOX8 RTN4 EVL TUSC1 PNMA8A CUTA PCDH7 DNAJA4 GAS7 TM4SF5 HLA-DMA TECPR2 PNOC GALNT1 CHL1 FGF17 CAVIN2 PLA2G12A EIF1AX PHYHIP STMN2 ZNF519 B3GNT9 HSPB3 ZNF165 SLCO2B1 UXS1 GFRA2 ZFYVE9 KLF9 LAPTM4A CABCOCO1 RXFP1 ZNF678

Column: aging-15-205220-s006.docx-0-HES7
Caption: samples, indicating its significant association with the disease, as depicted in Figure 6D and (**Appendix 5**)
Genes (97): CLSTN1 HYCC1 BIRC7 CLTB HSP90AA1 IMMP1L NEFM FAM181B NEUROD1 CSTPP1 NKPD1 TUBA1C TAF11 FAM171B DCBLD2 EYA3 PIKFYVE ZNF613 SPINT3 DCTN2 SERPINB9 PYROXD1 RPRML FBF1 PRTN3 NLGN3 IFITM2 S100A12 KLHL35 PDGFRB PLD6 ZNF180 CREG2 CA2 MSN RPS11 OXNAD1 ZNF394 PBX1 CCND2 E2F5 ALG2 ALAS1 ZNF506 GABRA1 TIAM1 CCDC9B RAB39B HS6ST2 SSTR2 FLT1 EMP1 GUCY1A2 SQSTM1 RNF6 ADCY3 PTN TCEAL4 AKR1C4 PROK2 NRN1 BCKDK MYEF2 SRFBP1 MAP3K6 CLGN SPCS3 LATS1 GULP1 ZC3H7B RPS14 RILP SGPP1 GLUD1 USP4 FSIP1 YIPF3 GDF2 P2RY14 KIFAP3 DNAJC16 CNR2 PCBP1 BRD4 LCAT RHO PLEKHH3 POLI DTX3L AP3S1 ZBTB26 ATXN7 KSR2 PARP1 ZNRF1 ZNF219 CHGB

Column: aging-15-205220-s006.docx-0-NCBP1
Caption: samples, indicating its significant association with the disease, as depicted in Figure 6D and (**Appendix 5**)
Genes (98): PEX12 LRATD1 PHC3 FNDC3B FITM2 DKK3 LIME1 PRKAA2 EPHA7 ZNF665 LDLR DOCK1 IMP3 EEF1D ACBD5 FEM1B ZNF354B MACROD2 SLITRK2 SLC4A2 CDC42SE1 SLC25A39 SIPA1 RAP1B MAL2 MMP16 C1QC ATP5PD RPL18 CSDE1 AIRE ID3 ZNF491 RASD2 RGP1 CAMK4 TNKS TTYH3 KIF5A PTER CRTAC1 TMED3 GABRA4 PCSK2 LY96 EXOC3L2 PEX3 MTUS2 ASCL2 CHRNB1 LONRF2 ZNF623 SOX1 MTHFD1L SFN AP3B1 PCDHB7 ZNF267 NALCN GAS2L1 PAIP1 RICTOR ENO1 RPS4X SMCR8 GTF2F2 CEP97 NEFH COBLL1 PCID2 BST2 UBXN7 ZNF787 RPL37A FANCL TBR1 ANK3 SLC30A3 ANP32E ORAI2 ZNF587 ATF7IP GSTT1 CAMTA2 MAPK1IP1L RAB7A ZNF649 SLC25A3 PPP1R15A SLC9A6 MED6 ITM2B G0S2 PLK2 DOCK10 RBPJ BLOC1S2 LYPD3

Column: aging-15-205220-s006.docx-0-HP1BP3
Caption: samples, indicating its significant association with the disease, as depicted in Figure 6D and (**Appendix 5**)
Genes (97): ATP6V0A1 SLC25A33 KIF3A SGTB PHGDH ZNF296 ITPKA SAE1 IFITM3 APP SUMO1 SYP SYT2 PSMC3 GLIS1 ASAH1 ZDHHC8 DCAKD CPSF1 CALB1 NFASC CWF19L1 CHLSN POLE4 MRPL37 FN1 ATRX DPP6 OAF PPP2R1A CRIP2 MYH9 KPNA2 PTPN5 SLC16A1 B3GAT2 ZMYND11 UBAC1 RNASET2 SYNGR3 VDAC1 RHBDL2 SEZ6L SERPINA3 THAP5 DPYSL3 ALKBH5 NR3C1 CACNA1B HSPB1 KCNA1 KDM5A PDCD4 SDHB KIRREL3 DUSP7 GIMAP4 MTMR1 SCN1B SCO1 PKIG SCN3A XTBD1 CUX1 PHF6 ARPC1A CAPZA1 SYN3 SLC25A42 FZD9 CCNL2 CLIP3 GPRASP1 NUMB ADD2 CDC27 RPL11 GRIA3 CENPB GALNT7 KIF1A ABAT ARHGDIB SYT1 GABARAP ARF4 CADM4 FLOT2 GOT1 GJC1 TTYH2 ZNF577 ZNF430 ZNF653 SLC15A3 LNPEP MXI1

Column: aging-15-205220-s006.docx-0-GRID1
Caption: samples, indicating its significant association with the disease, as depicted in Figure 6D and (**Appendix 5**)
Genes (96): PRKACB EZR WBP2 CDC37 CHRDL1 UBR1 INPP5F HMGN3 FRZB GLUL ATP5MK PLA2G2D UBE2M CCDC125 ZCCHC2 PITPNM3 SH3GLB2 BTBD2 GPR158 TDRD1 CD274 BLZF1 THRB RUSF1 PABPC3 IFFO1 PIK3R1 MED13 SH2B2 PLXNB1 PPID MEST GPR137 AIF1L DLGAP1 BZW1 SAMHD1 PRKAR2B TNR CACNA2D1 ANKRD36B GABRB2 FBLN2 SH3BP5 ALDH1A1 SF3B1 MAP2 ZNF549 MAP4K2 MFGE8 NUBPL SCN2A CALM1 ATR RASGRF2 RPL41 CACYBP TAF9B POU3F3 SYNM SMAD1 MYL12A FMR1 DAZAP1 EIF4A2 PPP4R2 MAN2A1 WASF1 SAMD12 ESF1 SCNN1D RNF11 VDAC2 KCNJ9 CNN3 DNAJC6 TRMT11 VPS13D PSD3 FBXW12 ZNF738 FOS PCDH8 IPO11 HLA-DRA FGF13 ABI2 AGPAT3 GDA AMPD2 LAIR1 AMOT OLA1 MORF4L1 F2R MAP1B

Column: aging-15-205220-s005.docx-0-SCP2
Caption: and non-AD samples, indicating its significant association with the disease (Supplementary Figure 2D and **Appendix 4**)
Genes (122): GNAQ OR7C1 XK PPL AP4S1 NOSTRIN GNL3 NXPH3 MYOC CYP2A7 PPM1F TSTD2 LDHA NKX6-2 RXRB MAP9 SON CNGA1 RHOT1 PTP4A2 STYK1 P2RX5 SIVA1 H3C7 GLIPR2 PRSS33 SF3B1 APBA2 P2RY12 CNIH2 CCT6A OSCP1 EIF2S2 RGS11 AAGAB SS18 UAP1L1 CLPTM1 LTA BAG4 NME7 NHLH2 SLC66A3 IL4R SAG RIPOR3 SMAD2 LMO3 CTXN1 DUOX2 CD74 CITED2 PIK3R2 ABI2 ECHDC2 AMPH H4C7 TDRD9 ZNF488 DPP10 PRKCH TMEM17 KCNH4 ALDH1L1 UBAP2 MYOM3 NR4A1 REV3L PCDHB12 KRT77 PGD RGS8 BRMS1L SEMA6D SYT6 ZAR1 PASD1 GCNT3 CNTFR IFI6 PLXNB1 STK4 MS4A6E ENG VPS54 ERC2 INHBE PIGR INPP4A RHOD SYT14 MYL12A DNMBP S100A8 ERI3 SH3PXD2A MFHAS1 RFPL1 HUWE1 KCTD3 LSM3 CD200 PHF1 GIN1 RIMS4 ZNF417 KCNJ13 BRI3BP GINS1 CHMP1B AAK1 RFX3 TIMM23 IFIH1 WDR18 IFNA7 TGFBR1 DNTTIP1 AACS GJC2 DMRTC2 HSPB6

Column: aging-15-205220-s005.docx-0-RBAK
Caption: and non-AD samples, indicating its significant association with the disease (Supplementary Figure 2D and **Appendix 4**)
Genes (120): F8 SFXN5 TMEM200A PHYHIP ELAVL2 ATG16L1 CDH5 MDGA2 GLIS2 CSMD3 NF1 SCN2B GARIN2 CENATAC MYH11 H2AC6 OSBPL6 CYP8B1 PTPN1 MAPK4 SLC37A4 SLC10A4 ZNF425 PNMA8A KRT82 CYP4F11 SLC44A5 CEACAM5 UBR1 PCDH8 SOX8 CHRDL1 KCMF1 IFNA10 LCORL TST EPN1 NEFL GRM6 WDR3 RASA1 KCNA4 ADRA1B ACTG2 RNASE6 GPR157 RNF31 KCNA6 ADORA2B HRC SNRNP48 NDUFS4 EMP3 KLK6 ZNF449 EPC1 CBLL2 MED24 PNOC LMLN PPP1R3C AEBP1 NFE2 FBXL17 NDUFS2 HOXC12 TAS2R38 GALNT1 HPS6 DACT3 KY UBE2B PSMB8 STMN2 C1orf105 HBB NDUFB7 SNX10 GFRA2 ZNF365 NDE1 STT3B SCRG1 HHIPL2 BAMBI MCM3 BTBD8 S100A6 CRB3 OR6B1 CA8 CSNK1G2 GATM CENPA SSH2 S100A10 LIAS OGN HEBP2 LFNG CFL2 ELSPBP1 HTR2C CCDC136 TBC1D24 TRIM56 PURG SEC11C PPARG LPIN2 SLC20A2 ARHGEF10 S100A11 CNRIP1 DDX19B RANBP3L FIGN MAP3K10 GPATCH1 ZHX1

Column: aging-15-205220-s005.docx-0-FOXG1
Caption: and non-AD samples, indicating its significant association with the disease (Supplementary Figure 2D and **Appendix 4**)
Genes (122): EGLN2 B9D2 HCFC1R1 MTSS2 CLGN NOTCH1 CHRNG LIF GPR158 SYT16 AMPD3 MESD TUBA1C AMIGO2 ZNF219 C16orf46 FBLN2 MTMR12 ASB14 ZNF668 NEK7 DNAJB6 PDK3 GATAD2B CDC42BPB TSLIG3B IPO7 PTCRA SLK RXFP1 BTBD3 IGSF9B TMED8 RTKN HYCC1 PIK3CB VSNL1 RPL41 TPI1 AGL PNPLA7 YAF2 VPS37D MGST3 CST3 FAM47E HEXIM1 DGKH KIAA0232 SLCO2B1 ARF6 HPDL CFD SEH1L LCN10 LENEP CREG2 GABRR2 CHORDC1 KPNA5 HEY1 CHRM3 CER1 DDX3Y NIPAL2 VAPA TMEM119 MAP6D1 SETD7 SDHAF2 MCC MT3 RASGRP1 SLC2A10 IQCN UBA3 PAPPA2 VPS13C SEMA6C CHL1 P2RY14 NEUROD6 SLC6A7 COPE SLC35D1 UXS1 MYH3 ADIG SCYL1 SNX9 RASA2 HIBADH SPATA16 SACS UCHL1 GNG8 CEACAM3 RTN4 SV2A RAB3GAP2 MMEL1 KPTN ITFG2 EHD1 ZSCAN29 RASGEF1A IFT20 DGCR6L LRRC40 HCST ABLIM2 C21orf91 BTBD1 GTPBP10 MAP1B TMEM167A MPV17 ZNF519 TSPAN1 GABRA1 SLC12A9 NCSTN

Column: aging-15-205220-s005.docx-0-DMXL1
Caption: and non-AD samples, indicating its significant association with the disease (Supplementary Figure 2D and **Appendix 4**)
Genes (121): THRB VAMP5 TPM2 HES4 MAGED1 PGF RAB39B HLA-DRA RILP STXBP1 PRCP PRTN3 GALNT17 OSTF1 IL32 LYPD1 OPCML CYP11A1 VGF NRN1 SERPINI1 AK5 FAM181B S100A12 HS6ST2 PLEKHH3 IFT80 MAG LCAT MAN2A1 KIF9 CLEC2D SH3BP5 NEUROD1 HK1 PPP4C SPHK2 NUDT1 GAK SMC5 EGR3 RPS14 IMPA2 KLF10 DUSP22 NCBP1 MRPL13 SHLD2 SPCS3 BCAS1 GATC ATP1B1 CD44 CBS KCNK12 RETREG3 ARMCX6 ZNF703 FAIM2 IL13 B4GALNT4 MATN4 PTER SFTPB TEDC1 LRRC52 ELP1 MVD RETREG2 NPY1R LTBP1 ACY1 OLFM3 PLCB3 FOLH1 NEFM CHGB APOBEC4 CLTB PLK2 PLIN5 UBB ILF2 KCNJ9 SSTR2 TRIM9 ALAS1 NEDD8 LRRTM2 ALG2 HES6 C4orf33 AP3S1 ZBTB26 GDAP1 CD163 CCDC9B APOBEC2 TAF11 ATP8B1 ZNF528 EPHX1 PAXX SERINC5 EXOC8 DUSP23 SRFBP1 PDPK1 FLRT3 CFH ZNF738 LRP5 EMP1 CNN3 DAB2 ITPKB CLSTN1 LCN15 ZNF711 SNRNP200 ID3

Column: aging-15-205220-s005.docx-0-PSMB10
Caption: and non-AD samples, indicating its significant association with the disease (Supplementary Figure 2D and **Appendix 4**)
Genes (121): LIME1 TRIM37 TNPO1 NCOA2 CNTN4 ZNF491 PCDHB7 ENTPD4 DNAJC1 ISG20 ZNF787 SGCA HGS NEFH GRIN2A GPR85 ZC3H3 GABRB2 ROBO1 CRTAC1 RASEF CDC42SE1 RANBP9 GRIN2C TTYH3 KDM2B NCAM2 SLC9A6 FSCN1 GRAMD1B FGF14 ARL6 L1CAM FNDC3B STK40 PSD3 SLC4A2 ITM2B PCSK2 ADISSP TAGLN3 ACVR1B MFAP4 SLIT1 BMPR1B RENBP TNFRSF13B NT5C HMGN3 ANK3 FAM168A CDC42EP3 METAP2 POMGNT1 CCDC125 TSSC4 ZNF428 SMURF2 VAMP2 CNKSR2 NLN NENF H1-1 MRAP2 PAIP1 KARS1 TUBA1A MAST1 ZWINT RHOC EPHX2 CD14 RPA3 PFN2 HASPIN SOX1 OR1I1 RICTOR FEM1B PRKAA2 CROCC BTBD16 LY6E SCN10A CENPT GPATCH8 FGFRL1 CDIPT GABRA4 SPI1 LRP3 RAB7A AMPD2 VIM VOPP1 XPOT NOL6 SNORC ZNF623 GTF2F2 DKK3 MICAL2 PITPNB PRR11 SYNM TUBB2A PLEKHA4 WIF1 OGFRL1 MSI1 TCTN2 RALGAPA2 DDX59 ZNF587 BLOC1S2 ABCC1 MAL2 NOP53 ANP32A STARD4 HOMER1

Column: aging-15-205220-s005.docx-0-NPTN
Caption: and non-AD samples, indicating its significant association with the disease (Supplementary Figure 2D and **Appendix 4**)
Genes (118): KIF1A TP53I13 CEP97 PFN1 MYH9 DRD4 TOP1 CADM4 POLR3E GPR37L1 ZNF554 SPG7 LNPEP GPR27 PURB GAS2L1 TCF7 ZNF296 OPHN1 HSPB1 CCNL2 PODNL1 ABHD8 ALDH1A1 FAM131B SLC15A3 KCNJ4 MAPRE3 EIF4A2 ANKRD33 SLC2A13 ZCCHC2 CHN1 SLC6A13 NOS3 NRXN3 LHPP SMCR8 MTMR1 AIF1L TXLNA TAC1 NEK5 RHOB CRIP1 MAPK8IP1 KCNA2 CYFIP1 DDX51 KLHDC10 PRKAR2A CCDC106 DDA1 SDF2L1 BST2 SST TMTC3 RANGAP1 KDM5A CAMK2D PHLDB1 ARHGDIB KCNA1 CSNK1E RAB6A TMEM145 YWHAG RTN1 SCN3A CD99L2 BEX1 RPL11 GRIA3 SLC24A2 TMEM59L ALPP PPP3CA KIRREL3 GPR26 SYNGR3 EVI5L IFITM3 TRAPPC1 TAF6L ZNF48 ZDHHC8 HIF1A PRDM8 MEIS2 KCNK4 ZBTB41 ZNF121 ASH1L IARS1 LPCAT3 VPS13D RFK ATCAY MGP SLC22A3 SERPINA3 COBLL1 EFNA5 DYNLT3 DPYSL3 NAP1L2 PDE1B SERPINH1 TRHDE AHRR NTM HIPK3 CALB1 SYT1 ZIC1 GPRASP1 POLR2A BAIAP2L2

Column: aging-15-205220-s010.docx-0-Search_term; aging-15-205220-s010.docx-0-Match_term; aging-15-205220-s010.docx-0-Gene
Caption: all interacting genes associated with drug-gene relationships, and the results can be found in **Appendix 9**
Genes (41): ATG16L1 F8 RARS1 PTPN1 SLCO2B1 RXRB GNAQ DOK5 NDUFS2 TNNT3 OGA PCYT1A SLC19A3 FBXL17 SH2D1A STK4 CACNA1H NDUFS3 MGLL PIK3R2 LTA NDUFB1 IL6R RASA1 ACO1 MKNK2 REV3L KLK3 CSNK1G2 NFE2 NTRK3 MDM4 CBX1 RHOA MINK1 OXER1 PRKCH NDUFS4 CA4 SOD2 SCN5A
